Paper: PMC10293602
Source: Rummagene, which extracts columns of genes from supplementary tables. Genes are given as human symbols even where the study used another organism, and not in the table's order.

Column: ijp-18-108.pdf-4-IHC_marker
Genes (7): ALK, BCL2, CD34, CD68, CD99, SMN1, TLE1
